Gene lists read by software from the paper's tables and supplementary files (Rummagene). Names were converted to human gene symbols, whatever the organism studied; row order is not kept.

Genes (29): ADAMTS6 ATP6V0A4 C1QTNF1 CEACAM8 CPA5 CTSW DMPK FSCN2 GAS7 GSK3A KLK11 LIPE LMCD1 NUMBL OR5H1 PLXNB2 PPARA PTPN13 RRP7A SBSN SBSPON SLC12A9 TAB1 THADA TNR TTC38 UNC5A YES1 ZSWIM2
Column: euaa272_supplementary_appendix.docx-1-Gene
Caption: child died suddenly during periods of rest over the course of 10 years (1989–99) (**Supplementary material online**)  Click here for additional data file

Genes (51): ABCC9 ACAD9 ACADL ACADM ACADS ACADVL ACAT1 ACHE ACTC1 ACTN2 ADCYAP1 ADORA1 ADORA2A ADRA1A AGRN AKAP9 ALDH7A1 ALDOB ALG14 ALG2 ANK2 ANK3 ANKRD1 APOE AQP4 ARHGEF9 ARX ASAH1 ASCL1 ASL ASS1 AUH BAG3 BDNF BMP2 BMPR2 BTD C4A C4B CACNA1A CACNA1B CACNA1C CACNA1D CACNA1E CACNA1F CACNA1G CACNA1H CACNA1I CACNA1S CACNA2D1 COA8
Column: euaa272_supplementary_appendix.docx-2-AARS2
Caption: child died suddenly during periods of rest over the course of 10 years (1989–99) (**Supplementary material online**)  Click here for additional data file

Genes (52): CACNA2D3 CACNA2D4 CACNB2 CACNB4 CALM1 CALM2 CALM3 CALR3 CARS2 CASP3 CASQ2 CASR CAV3 CBL CCKBR CDKL5 CHAT CHD2 CHRM2 CHRM3 CHRNA1 CHRNA2 CHRNA4 CHRNA7 CHRNB1 CHRNB2 CHRNB4 CHRND CHRNE CHRNG CLCN2 CLCNKB CLN8 CLU CNTN1 CNTN2 CNTNAP2 COL13A1 COL3A1 COLQ COMT COQ2 COX10 COX14 COX20 COX6B1 COX8A CPA6 CPS1 CPT1A CPT2 CRYAB
Column: euaa272_supplementary_appendix.docx-2-CACNA2D2
Caption: child died suddenly during periods of rest over the course of 10 years (1989–99) (**Supplementary material online**)  Click here for additional data file

Genes (52): CSTB CTF1 CTNNA3 CXCL8 CYP1A1 CYP21A2 CYP3A4 CYP3A43 CYP3A5 CYP3A7 DDC DEPDC5 DES DLD DMD DMPK DNASE1 DNASE1L3 DNM1 DOCK7 DOK7 DPAGT1 DPP6 DRD2 DSC2 DSG2 DSP DTNA ECE1 EDN1 EDN3 EFEMP2 EFHC1 EGR2 EMD EN1 EPM2A ETFA ETFB ETFDH EYA4 FAH FASTKD2 FBN1 FBN2 FBP1 FEV FHL2 FHOD3 FKTN FLNC FMO3
Column: euaa272_supplementary_appendix.docx-2-CSRP3
Caption: child died suddenly during periods of rest over the course of 10 years (1989–99) (**Supplementary material online**)  Click here for additional data file

Genes (52): FXN G6PC1 GAA GABRA1 GABRB3 GABRD GABRG2 GATA4 GATAD1 GCDH GCK GDNF GFPT1 GJA1 GJA5 GK GLA GLDC GLRA1 GLRA3 GLRB GLUD1 GNAO1 GNB3 GOSR2 GPD1L GRIN1 GRIN2A GRIN2B GSTT1 HADH HADHA HADHB HCN1 HCN2 HCN4 HLCS HMGCL HMGCS2 HRH1 HSD17B10 HSPD1 HTR1A HTR2A HTR2B HTR3A HTR4 HTR7 IER3IP1 IGHMBP2 IL10 IL13
Column: euaa272_supplementary_appendix.docx-2-FOXRED1
Caption: child died suddenly during periods of rest over the course of 10 years (1989–99) (**Supplementary material online**)  Click here for additional data file

Genes (51): IL1B IL1R1 IL1RN IL6 IL6R ILK IVD JAG1 JPH2 JUP KCNA1 KCNA5 KCNB1 KCND3 KCNE1 KCNE2 KCNE3 KCNE4 KCNE5 KCNH2 KCNJ18 KCNJ2 KCNJ5 KCNJ8 KCNMA1 KCNQ1 KCNQ2 KCNT1 KCTD7 L2HGDH LAMA4 LAMP2 LDB3 LGI1 LMNA LMX1B LRP4 MAOA MAOB MAP2 MAP2K1 MBL2 ME2 MEF2C MIB1 MMUT MPZ MTO1 MUSK MYBPC3 MYH11
Column: euaa272_supplementary_appendix.docx-2-IL1A
Caption: child died suddenly during periods of rest over the course of 10 years (1989–99) (**Supplementary material online**)  Click here for additional data file

Genes (52): MYH7 MYL2 MYL3 MYLK MYLK2 MYOM1 MYOT MYOZ2 MYPN NDUFA1 NDUFA11 NDUFAF1 NDUFAF2 NDUFAF3 NDUFAF4 NDUFAF5 NDUFB3 NDUFB9 NDUFS1 NDUFS2 NDUFS3 NDUFS4 NDUFS6 NDUFV1 NDUFV2 NEBL NECAP1 NEXN NF1 NHLRC1 NKX2-5 NOS1AP NOTCH1 NPPA NTRK2 NUBPL OPRD1 OPRM1 OTC P2RX2 P2RY1 PAFAH1B1 PCCA PCDH19 PCK2 PDLIM3 PET100 PHOX2A PHOX2B PKP2 PLCB1 PLN
Column: euaa272_supplementary_appendix.docx-2-MYH6
Caption: child died suddenly during periods of rest over the course of 10 years (1989–99) (**Supplementary material online**)  Click here for additional data file

Genes (51): NHERF1 PPARG PRDM16 PRICKLE1 PRICKLE2 PRKAG2 PRRT2 PSEN1 PSEN2 PTPN11 RAF1 RANGRF RAPSN RBM20 RET RIT1 RNASEH2B RYR2 SCARB2 SCN10A SCN11A SCN1A SCN1B SCN2A SCN2B SCN3A SCN3B SCN4A SCN4B SCN5A SCN8A SCN9A SCO1 SDHA SEMA3A SGCB SGCD SLC12A3 SLC13A5 SLC17A7 SLC22A5 SLC25A20 SLC25A22 SLC2A1 SLC37A4 SLC6A1 SLC6A4 SLC6A5 SLC7A7 SLC9A3 SLMAP
Column: euaa272_supplementary_appendix.docx-2-PNKP
Caption: child died suddenly during periods of rest over the course of 10 years (1989–99) (**Supplementary material online**)  Click here for additional data file

Genes (50): SNIP1 SNTA1 SPTAN1 SRPX2 SST SSTR2 SSTR3 SSTR4 ST3GAL3 ST3GAL5 STRADA STXBP1 SULT1A1 SYN1 SYNGAP1 SYT2 SZT2 TAC1 TACO1 TACR1 TACR2 TBC1D24 TBX1 TBX5 TCAP TGFB3 TGFBR1 TH THBD TLX3 TMEM43 TMPO TNF TNK2 TNNC1 TNNI3 TNNT2 TP63 TPH2 TPM1 TRDN TREX1 TRHR TRPM4 TSPYL1 TTN TTR TXNRD2 VCL VEGFA
Column: euaa272_supplementary_appendix.docx-2-SNAP25
Caption: child died suddenly during periods of rest over the course of 10 years (1989–99) (**Supplementary material online**)  Click here for additional data file

Paper: PMC7947592
